Paper: PMC6305755
Gene lists read by software from the paper's tables and supplementary files (Rummagene). Names were converted to human gene symbols, whatever the organism studied; row order is not kept.

Column: Table_1.xlsx-Supplementary_Table_1-Unnamed_4
Caption: Click here for additional data file
Genes (68): ABCG1, ACSBG1, ADORA2A, AKAP10, ANKRD11, ATXN1, B3GNT7, BBS2, BCL3, BCL6, BRDT, CD247, CD38, CHLSN, CHST11, CISH, CPT1A, DAPK2, DCN, DENND4B, DMTN, DOK2, DPF1, HIF3A, ICAM5, IFI44L, IL12B, KDM2B, KLF13, LAG3, LARS2, LGALS3BP, LOXL2, MAD1L1, MAP1A, MAP3K5, MIDEAS, MSI2, MYO5C, NFE2L2, NRXN2, PBX1, PHGDH, PIK3IP1, PLCH1, PLXDC1, PPP1R18, PRR5L, RALB, RARRES1, RNF145, RPS6KA2, S100A2, SAMD12, SBNO2, SKI, SLC43A1, SLCO3A1, SMG6, SOCS3, SREBF1, SYNJ2, TNIP2, UFM1, VMP1, VPS25, ZNF710, ZNF862

Column: Table_1.xlsx-Supplementary_Table_2-Unnamed_3
Caption: Click here for additional data file
Genes (364): AAK1, ABCB10, ABCC1, ABCC2, ABCC3, ACACB, ACADL, ACKR1, ACTA2, ACVRL1, ADAM12, ADAM7, ADCY1, ADH6, AEBP1, AHNAK2, AIF1, ALCAM, ALDH1A3, ALDH6A1, ANGPT2, APOB, APOL1, AQP3, ARHGAP4, ARHGDIB, ARID5A, ARL3, ARL4D, ASTN1, ATF3, ATP8A1, ATRN, AXL, AZGP1, BAX, BCL2A1, BICC1, BMP6, BTN3A2, BUB1, C14orf132, C1QB, C1R, C1S, C5, CA12, CA3, CADM1, CADM3, CALD1, CASP1, CBR3, CCL19, CCL2, CCL3, CCL4, CCL8, CCN2, CCN5, CD14, CD163, CD44, CD48, CD52, CD53, CD74, CD9, CD93, CDH11, CDKN1A, CDKN2B, CDX1, CFB, CHI3L1, CHI3L2, CHST2, CKS2, CLEC2B, CLIP2, CLIP3, COL11A1, COL1A1, COL1A2, COL6A1, COL6A2, CPVL, CRIP1, CTSK, CTSS, CUL3, CXCL1, CXCL12, CXCL2, CXCL3, CXCL8, CYP1B1, CYP7B1, DACH1, DKK1, DOK2, DPYSL3, DRC3, DUSP2, DUSP5, DZIP1, EDNRB, EFNA1, EFNB2, EGR2, ELF4, ELN, EMILIN1, EMP3, EREG, ETS2, ETV5, EXT2, F13A1, F2R, F2RL1, FBLN1, FCER1G, FCGR2A, FCGR3A, FEZ1, FGF1, FGF7, FGL2, FHL2, FILIP1L, FLG, FLI1, FLNC, FMO3, FN1, FOXC1, FRMD4B, FRZB, FSCN1, FYB1, FYN, GAS6, GATA2, GCLM, GDF10, GEM, GLUL, GMFG, GPC4, GPNMB, GPR137B, GPR183, GPR65, GPSM3, GTF2H2, HES1, HLA-DPB1, HLA-DRA, HLA-DRB4, HLA-E, HMOX1, HP, HSD11B1, HSPA6, HTR2A, ICAM1, IER3, IFI27, IFT54, IGFBP2, IGFBP3, IGFBP4, IGFBP6, IL12RB2, IL15, IL18, IL1B, IL1RN, IL33, IL4R, IL6, IRF1, ITGA5, ITGB2, ITPR3, JCHAIN, KCND2, KCTD12, KDM4C, LAPTM5, LCP1, LCP2, LDLR, LILRB1, LRRFIP1, LTBP2, LUM, LYZ, MAFF, MALL, MAP1B, MAP3K8, MARF1, MDFI, MECOM, MED6, MEOX1, MFAP5, MFGE8, MLF1, MMP9, MNDA, MRC1, MXRA5, MYBPC1, MYC, MYO10, MYO1B, NFKBIA, NLRP3, NOTCH3, NR4A1, NR4A2, NR4A3, NRGN, NT5E, OLFM1, OLFML1, OLFML2B, OPRD1, OSMR, PAEP, PALLD, PAX4, PDGFB, PDGFRB, PECAM1, PEMT, PFKFB3, PFKP, PGAM2, PHLDA2, PHTF2, PLA2G2A, PLAA, PLAUR, PLEK, PLEKHB2, PLK4, PLN, POSTN, PPBP, PPP1R15A, PRRX1, PRSS23, PSMB8, PTGDS, PTGER4, PTGIS, PTGS2, PTPN3, PTPRB, PTPRC, PTPRD, PTPRJ, PTPRZ1, PTX3, RAB1A, RAP2A, RAPGEF3, RARA, RASGRF1, RASSF2, REL, RENBP, RET, RFX4, RGS1, RGS10, RGS16, RGS7, RIMS2, RNASE1, RND1, RND3, RNF24, RORB, RRAD, S100A1, S100A4, S100A8, S100A9, SAMHD1, SEC24D, SELE, SERPINA7, SERPINB2, SERPINE1, SHB, SLC10A2, SLC27A2, SLC2A3, SLC36A1, SLC7A1, SLIT2, SNAI2, SNTB1, SOCS2, SOCS3, SPAG6, SPP1, SPTBN1, SRGN, SSUH2, ST3GAL5, ST6GAL1, STMN2, STX2, TAGLN, TBX2, TEK, TES, TFEC, TFRC, TGFB3, TGFBI, THBD, THBS1, THBS2, THOC2, TIAM1, TIMP1, TM4SF1, TMED3, TNC, TNFAIP3, TNFRSF11B, TNFRSF1B, TNNC2, TOX3, TPM2, TPM4, TPST1, TRAM2, TRIB2, TRIM14, TRIM22, TRIM31, TUSC3, TYMP, TYROBP, UGT2B4, VCAM1, VCAN, VHL, VWF, WEE1, WIPF1, YME1L1, ZMYND8, ZNF391, ZNF81, ZYX

Column: Table_1.xlsx-Supplementary_Table_3-Unnamed_3
Caption: Click here for additional data file
Genes (704): AACS, ABCA2, ABCA4, ABCG1, ACACA, ACACB, ACLY, ACSL6, ACTL9, ADAM22, ADAMTS1, ADAMTS3, ADAMTS9, ADARB2, ADGRD1, ADH4, ADRB1, AFF2, AFF3, AFG1L, AICDA, AK2, ALAS2, ALDH1A1, ALDH3B1, ALDH4A1, AMOT, ANGPT1, ANKLE1, ANKLE2, ANKRD45, ANO1, AP1S3, AP4M1, APC2, APOC1, APOC2, APOE, APOLD1, AQP9, AREG, ARHGAP11A, ARHGEF7, ARL4C, ASPH, ASPHD1, ATF3, ATP13A5, ATRNL1, ATXN7L1, AURKA, B3GNT7, BCAT2, BCL2L14, BHLHE41, BHMT2, BICDL1, BMAL1, BMAL2, BRDT, BTBD8, BTG2, BUD23, C11orf65, C11orf96, C16orf78, C1orf198, C1orf87, C2, C2CD4B, C3, C6, C8orf34, CA10, CA12, CA3, CA8, CAB39L, CALCA, CALHM6, CAMKMT, CAPN10, CARHSP1, CARMIL1, CARNS1, CAVIN2, CBS, CBX5, CCDC125, CCDC154, CCDC3, CCDC71L, CCDC85C, CCL18, CCN1, CCN2, CCN4, CCNB1, CCNB2, CD300LF, CDC7, CDCA7, CDH3, CDS1, CEACAM6, CELF3, CENPF, CENPN, CEPT1, CETP, CFAP58, CFAP65, CFB, CFHR2, CFI, CH25H, CHCHD5, CHI3L2, CHRM3, CHRNA10, CIART, CIB2, CKAP4, CLDN1, CLDN15, CLEC12A, CLSTN2, CNOT7, CNST, COG2, COL1A1, COL27A1, COL3A1, COL5A1, COL9A2, COLQ, CPLX2, CPXM1, CR1, CRB2, CRTAM, CRYAB, CSF2RB, CSF3R, CSN1S1, CSRNP1, CTCFL, CXADR, CXCL1, CXCL10, CXCL2, CXCR3, CXCR4, CYLC1, CYP2E1, CYP3A4, DCC, DCDC2, DCX, DENND10, DEPP1, DEUP1, DGKB, DGKI, DMRTA1, DNAJB1, DNAJB4, DNM1L, DPT, DPYS, DRC11, DST, DTL, DUSP1, DUSP4, DUSP5, EDA, EFHD1, EFNA3, EGFL6, EGR1, EGR2, EGR3, EIF1AY, EIF4E3, ELF5, ELOVL6, EMILIN1, EML2, EMP1, ENPP7, ENTPD6, EPHA1, EPPK1, EPYC, ERRFI1, ESM1, ESPN, ESR2, EVC, EYA2, EZH1, EZH2, EZHIP, FABP1, FAM107A, FAM111A, FAM186A, FANCA, FANCI, FASN, FBXW10B, FBXW2, FCF1, FCGBP, FCGR3B, FCN1, FCN2, FCN3, FERMT1, FGF10, FGF18, FGF9, FHL1, FJX1, FKBP10, FKBP11, FN1, FNDC1, FOS, FOSB, FOXF1, FOXP2, FRAS1, FUBP3, FUT6, GABRA2, GABRD, GABRG1, GADD45B, GALNT6, GARIN3, GATA6, GDF11, GDF5, GFAP, GFRA4, GH1, GHSR, GINS1, GINS2, GLI4, GLOD5, GLP1R, GLS2, GLYAT, GLYCTK, GNAL, GNG12, GNG13, GPAT3, GPLD1, GPR162, GPR183, GPR65, GRAMD1B, GRAMD1C, GRB14, GREM1, GRIA1, GSC, GSN, GSTT2, GUCA2A, GUCY2F, GUSB, GYPB, H1-3, H2BW2, H4C8, HBEGF, HCAR1, HECTD4, HELLS, HEMGN, HERC1, HERC6, HEXA, HIVEP1, HK3, HLF, HMGA2, HMMR, HNF4A, HNMT, HNRNPC, HOXA11, HOXB8, HOXB9, HOXD10, HP, HPSE, HRCT1, HRH3, HSD11B1, HSD17B6, HSPB8, HSPD1, IL17RE, IL1RAP, IL37, IL6, INHBB, IP6K3, IQGAP3, IRF4, ITGA2B, ITGA8, ITGB1, ITGB1BP1, ITIH5, ITPRIP, JAK3, JPH3, JUN, JUNB, JUND, KANK4, KCNC1, KCND1, KCNIP2, KCNJ3, KCNJ6, KCNK1, KCNK10, KCNK3, KIF1A, KIF20A, KIR2DL4, KISS1, KLF2, KLF4, KLF9, KLHL27, KLHL34, KLHL4, KLK14, KLK15, KLK4, KLK7, KMT2B, KNG1, KRT18, KRT222, KRT33A, KRT6A, KRT7, KRT8, LACRT, LAD1, LAMA1, LANCL2, LARP1, LBP, LDB2, LEP, LGI1, LGR4, LILRB2, LIN37, LIPF, LMNB1, LMO3, LPCAT3, LPIN1, LRATD1, LRP2, LRP8, LRRC3, LRRC63, LRRFIP2, LRRN3, LRRN4, LSAMP, LSM14B, LTBP4, LTF, LYPD6B, LYPD8, MAF, MAFF, MAGEA11, MAGOHB, MAP1B, MAP3K9, MARCO, MBNL2, MC2R, MCF2L, MCM6, MCTP2, MDGA2, MDH1B, MELTF, MEP1B, MFAP4, MOCOS, MPPED2, MRTFB, MST1, MST1R, MTURN, MUC1, MYC, MYH13, MYH8, MYO16, MYO1A, MYO3B, MYOC, MYOZ1, MYRFL, MYT1L, NAA30, NAMPT, NAV2, NAV3, NCAPG, NCLN, NDUFAF8, NEDD9, NEK5, NEUROD1, NFE2, NFIB, NFIX, NGFR, NHLRC3, NHSL3, NKD2, NLGN4Y, NOD2, NOX4, NPAS2, NPAS3, NPR3, NPY1R, NPY5R, NQO1, NR1D2, NR4A1, NR4A2, NR4A3, NR6A1, NREP, NUDCD2, NUP50, NUSAP1, OBSCN, OGA, OLFML2B, OR10H3, OR2M4, OSR2, OTUB2, PABPC1L, PALMD, PAPPA, PAQR5, PCDH10, PCDH9, PCLAF, PDE11A, PDE1C, PDE7A, PDK4, PDPN, PDS5B, PDSS2, PER3, PGC, PGK1, PHKG2, PHLDA1, PHLDA2, PIEZO2, PITX2, PKD2L2, PLA2G2A, PLAAT2, PLAC9, PLEKHA6, PLEKHA8, PLEKHB1, PLEKHG3, PMEPA1, PNLIPRP1, POGLUT2, POLE2, POLR1E, POPDC3, PPIA, PPIL2, PPP1R14A, PPP1R15A, PPP1R1B, PPP4R3C, PRDM16, PRG4, PROCR, PRR30, PRR5L, PRRG3, PRUNE2, PTCHD1, PTGIS, PTK7, PTPN23, PTPRK, PTX3, QRFPR, QTMAN, RARRES1, RASD1, RASSF7, RBMS3, RBPMS, RCBTB2, REC8, RGS1, RGS2, RGS7BP, RHEBL1, RHOBTB3, RIMBP2, RNF141, RNF150, RNF207, RNF6, RORC, RRM2, RUNX2, RXFP1, RXRG, RYR2, SACK1H, SCD, SCIN, SCN2B, SCRG1, SCTR, SDSL, SEC14L2, SEL1L3, SERPINA1, SERPINB12, SERPINB2, SEZ6L2, SFRP1, SFRP4, SGO2, SGPP2, SHH, SHMT1, SHOX2, SIK1, SIRAL1, SIX1, SIX5, SKIL, SLC13A3, SLC25A25, SLC25A28, SLC28A1, SLC28A3, SLC2A3, SLC2A5, SLC38A1, SLC39A14, SLC39A6, SLC39A8, SLC5A3, SLC6A4, SLC7A14, SLC9C2, SLPI, SMPD3, SMYD2, SNAP25, SNTB2, SNX5, SOCS1, SOCS3, SORL1, SOX17, SOX9, SPATA17, SPC24, SPC25, SPDYA, SPIDR, SPMIP10, SPTBN1, SRGN, SRPX2, SSBP1, SSMEM1, SSPN, ST6GAL1, ST8SIA4, STC1, STOX1, SYNDIG1L, SYNPO2, SYNPO2L, SYT17, SYTL4, TAF13, TAMALIN, TARS1, TAS1R1, TBC1D1, TBX1, TDP1, TDRD5, TGM1, TGM2, THBS1, THRA, TIMP1, TINAG, TMEM158, TMEM163, TMEM62, TMEM64, TMEM67, TMEM97, TMPRSS3, TNC, TNFRSF10B, TNFRSF10D, TNMD, TNNC1, TNNT2, TNRC18, TNRC6C, TNS1, TOP2A, TOR2A, TPBG, TPH1, TRDN, TREML4, TRIML1, TRMT9B, TRNP1, TRPC7, TRPM5, TSTD1, TTK, TTPA, TUBE1, TYMS, UBA6, UBE3C, UBR3, UCHL1, UGT3A1, UGT8, UHRF1, UPK3B, URB2, USF3, USP49, VASH1, VCAM1, VCAN, VLDLR, VSIR, VWA5B1, WDR59, WFDC2, WNT6, WWC1, XDH, XPO1, XYLT2, YME1L1, ZBTB16, ZC2HC1A, ZC3H12C, ZEB1, ZER1, ZFP36, ZKSCAN8, ZNF224, ZNF230, ZNF292, ZNF316, ZNF710, ZNF732, ZNF792, ZNF883, ZNHIT2

Column: fgene-09-00663.nxml--Genea
Caption: both the VAT and the liver tissue. The detailed results are shown in Table **4**  The association with obesity in human VAT and liver tissueGeneaPRR5LDAPK2HIF3ACD247TNIP2ICAM5
Genes (8): ABCG1, CPT1A, LGALS3BP, MYO5C, RNF145, SBNO2, SOCS3, SREBF1

Column: fgene-09-00663.nxml--Liver_tissue
Caption: both the VAT and the liver tissue. The detailed results are shown in Table **4**  The association with obesity in human VAT and liver tissueGeneaPRR5LDAPK2HIF3ACD247TNIP2ICAM5
Genes (6): CD247, DAPK2, HIF3A, ICAM5, PRR5L, TNIP2
